Paper: PMC4777318
Gene lists read by software from the paper's tables and supplementary files (Rummagene). Names were converted to human gene symbols, whatever the organism studied; row order is not kept.

Column: v1.xml-Table_1-gene; v1.xml-Table_4-gene_protein
Genes (23): CLDN1 CLDN10 CLDN11 CLDN12 CLDN14 CLDN15 CLDN16 CLDN17 CLDN18 CLDN19 CLDN2 CLDN20 CLDN22 CLDN23 CLDN24 CLDN25 CLDN3 CLDN4 CLDN5 CLDN6 CLDN7 CLDN8 CLDN9

Column: v1.xml-Table_2-protein
Genes (18): CLDN1 CLDN10 CLDN11 CLDN12 CLDN14 CLDN17 CLDN18 CLDN20 CLDN22 CLDN24 CLDN25 CLDN3 CLDN4 CLDN5 CLDN6 CLDN7 CLDN8 CLDN9

Column: v1.xml-Table_5-gene_protein
Genes (10): CLDN11 CLDN12 CLDN15 CLDN16 CLDN19 CLDN4 CLDN5 CLDN6 CLDN7 CLDN8
